Paper: PMC10628528
Gene lists read by software from the paper's tables and supplementary files (Rummagene). Names were converted to human gene symbols, whatever the organism studied; row order is not kept.

Column: Table2.DOCX-1-Gene_Symbol
Caption: Click here for additional data file
Genes (5): ARPP19, ATOSA, MYO5A, MYO5C, ONECUT1
